Paper: PMC6707801
Gene lists read by software from the paper's tables and supplementary files (Rummagene). Names were converted to human gene symbols, whatever the organism studied; row order is not kept.

Column: nihms-1006259.nxml--Human_orthologue
Caption: the PQC E3 ligases identified here are associated with a host of human diseases (**Extended Table 2**)  Human homologues of the ubiquitination machinery characterized in this study are associated with a range of diseases.Literature-based evidence for disease pathology being directly related to protein quality control is indicated in the last column, where applicableMARCH6/TEB4HRD1Gp78/AMFRUBR1UBR4UBR5UBR7No clear human orthologueUBQLN1UBQLN2
Genes (7): SYVN1, UBQLN1, UBQLN2, UBR1, UBR4, UBR5, UBR7
